Paper: PMC3659191
Source: Rummagene, which extracts columns of genes from supplementary tables. Genes are given as human symbols even where the study used another organism, and not in the table's order.

Column: v1.xml-Table_1-Transporter_CommonName
Genes (10): ABCA1, ABCA12, ABCA2, ABCA3, ABCA4, ABCB11, ABCB4, ABCD1, ABCG5, ABCG8

Column: v1.xml-Table_1-GeneSymbol
Genes (12): ABCA1, ABCA12, ABCA2, ABCA3, ABCA4, ABCB1, ABCB11, ABCB4, ABCC2, ABCD1, ABCG5, ABCG8
